Source: Rummagene, which extracts columns of genes from supplementary tables. Genes are given as human symbols even where the study used another organism, and not in the table's order.

Genes (10): IGFBP5, IGFBP2, IGFBP6, IGF1R, IGFBP1, GAPDH, IGFBP4, IGF2, IGFBP3, IGF1
Column: fbioe-06-00036.nxml--Gene_name
Caption: according to the manufacturer’s protocol. mRNA quality was confirmed by monitoring A260/280 ratios and **1**  Assay identifiers for TaqMan qRT-PCRGAPDHIGF1IGF2IGF1RIGF2 RIGFBP1IGFBP2IGFBP3IGFBP4IGFBP5IGFBP6

Paper: PMC5906522
